Paper: PMC9021302
Source: Rummagene, which extracts columns of genes from supplementary tables. Genes are given as human symbols even where the study used another organism, and not in the table's order.

Column: 41419_2022_4825_MOESM3_ESM.docx-1-Gene
Caption: confirmed by pathological analysis (n = 24). The clinicopathological features are shown in Table **S1**  Supplementary tables
Genes (5): CXCL12, FAP, IL6, SOCS1, ZBTB2
